Paper: PMC6554194
Source: Rummagene, which extracts columns of genes from supplementary tables. Genes are given as human symbols even where the study used another organism, and not in the table's order.

Column: v1.xml-Table_2-Gene_List_from_8_published_studies
Genes (97): KLF2, VPREB3, CREB5, ORM1, DESI1, CXCR5, CD74, APOL4, CD177, DUSP3, ANKRD22, CERKL, C1QC, ZNF296, HP, DHRS9, ALDH1A1, SPHK1, CYB561, CALML4, GBP2, STAT1, JCHAIN, CD79B, FCGR1A, GNG7, RNF19A, PDK4, TMCC1, BATF2, GBP6, GBP5, BTN3A1, AAK1, HLA-DPB1, CCDC120, CD79A, CD96, TRIM47, MAP7, SCARF1, ARG1, CNIH4, BMAL2, CD274, GAS6, SEPTIN4, VEGFB, IFITM3, CALHM6, FLVCR2, C5, TRAF4, SMYD5, ID3, APOL1, MPO, GJA9, GBP1, CD1C, KCNC4, S100A8, DNAI7, SMARCD3, RBM12B, CLC, VAMP5, TAP1, GBP4, TRAFD1, SERPING1, PGA5, PRDM1, ARHGEF9, FBXL5, IMPA2, ETV7, PCNX2, COL4A4, MAK, CCR6, C1QB, EBF1, USP54, BDH1, P2RY14, UGP2, LIMK1, LHFPL2, BACH2, PAIP2B, FAM20A, BLK, ICAM1, TMEM25, CTSB, HM13

Column: v1.xml-Table_2-Singhania_et_al_2018
Genes (20): CTSB, TRIM47, SMYD5, BACH2, USP54, KCNC4, BDH1, VEGFB, COL4A4, ARHGEF9, BMAL2, TMEM25, PAIP2B, LIMK1, CCDC120, SCARF1, APOL4, ICAM1, SPHK1, TRAF4

Column: v1.xml-Table_2-Zak_et_al_2016
Genes (15): BATF2, GBP4, SEPTIN4, FCGR1A, GBP5, GBP2, TRAFD1, STAT1, SERPING1, TAP1, SCARF1, APOL1, ETV7, GBP1, ANKRD22

Column: v1.xml-Table_2-Maertzdorf_et_al_2016
Genes (14): S100A8, ID3, CD274, CALHM6, PCNX2, CNIH4, IFITM3, GBP5, P2RY14, FBXL5, CD96, GBP1, FCGR1A, DHRS9

Column: v1.xml-Table_2-Roe_et_al_2016
Genes (5): CD177, HP, CLC, JCHAIN, BATF2

Column: v1.xml-Table_2-Kaforou_et_al_2013_TB_vs_LTBI
Genes (20): C5, VAMP5, MPO, C1QC, SMARCD3, ANKRD22, CCR6, LHFPL2, GNG7, ZNF296, S100A8, CXCR5, FAM20A, CD79B, FCGR1A, DUSP3, GBP6, FLVCR2, C1QB, CD79A

Column: v1.xml-Table_2-Kaforou_et_al_2013_TB_vs_Other_Diseases
Genes (28): DESI1, PDK4, SERPING1, GBP6, BTN3A1, DUSP3, EBF1, CERKL, PRDM1, ORM1, CREB5, PGA5, HLA-DPB1, DNAI7, ARG1, RBM12B, TMCC1, GJA9, IMPA2, MAK, RNF19A, CD74, AAK1, CALML4, UGP2, VPREB3, LHFPL2, SEPTIN4
